Gene lists read by software from the paper's tables and supplementary files (Rummagene). Names were converted to human gene symbols, whatever the organism studied; row order is not kept.

Genes (15): ABHD12, ATG4D, CDH1, CISD2, GSK3B, HMGB1, HSF1, LCN2, MLLT1, NFS1, RARRES2, SIRT2, SLC38A1, SRC, USP7
Column: 40001_2025_Article_2779.nxml-Table_1-gene

Genes (14): ACSF2, CA9, CHMP5, DAZAP1, DLD, DPEP1, KDM5C, NDRG1, SREBF2, TGFB1, TIMM9, TIMP1, VDAC2, VDR
Column: 40001_2025_Article_2779.nxml-Table_1-gene_1

Genes (15): BECN1, CCDC6, EMC2, EZH2, FH, FTL, HELLS, HSPB1, LGMN, LIG3, RRM2, SCD, SLC11A2, SLC16A1, TFAM
Column: 40001_2025_Article_2779.nxml-Table_1-gene_2

Genes (15): ABCC1, ACSL3, ATF4, EGR1, GCLC, HRAS, IDH1, LONP1, MUC1, MYB, PHKG2, PRR5, RPL8, SLC1A5, STK11
Column: 40001_2025_Article_2779.nxml-Table_1-gene_3

Paper: PMC12183847
